Source: Rummagene, which extracts columns of genes from supplementary tables. Genes are given as human symbols even where the study used another organism, and not in the table's order.

Genes (6): ALK, ALKAL1, ALKAL2, B2M, BAX, VIM
Column: 13046_2022_2309_MOESM1_ESM.docx-2-TARGET_TRANSCRIPT
Caption: stained according to the procedure previously described [31]. See the list of reagents in **Supplementary Information**  Additional file 1. Supplementary Information

Genes (40): ABCG2, ACP5, ACSL6, ALK, ASCL1, BCL2, COL12A1, COL4A5, COL9A3, CORO1A, CSTA, CYP24A1, DACH1, FAR2, GFRA1, H2BC17, ID3, JRK, L1CAM, LIN7A, MALRD1, NELL2, NT5E, OSBPL6, PCDH10, PCDH7, PCDH9, PLS3, PLXDC2, RAI2, RBP1, SCML1, SDC2, SERHL2, SOX11, STK31, TM4SF1, TRIB2, UBE2E2, ZSCAN18
Column: 13046_2022_2309_MOESM9_ESM.xlsx-Munka1-gene
Caption: receptor remain to be addressed, we referred to a gene expression signature previously reported (GSE4**1**)  Additional file 9: Table S1

Paper: PMC8962179
